Gene lists read by software from the paper's tables and supplementary files (Rummagene). Names were converted to human gene symbols, whatever the organism studied; row order is not kept.

Genes (33): HSPA13, H3C12, CDK15, RPS18, RGS18, RPL41, AOC1, EEF1A1, SAMD9, SRGN, RPL30, DEPDC1B, ANP32E, PRORP, ZBTB41, S100A12, IDUA, NUDCD1, ACAT1, EVI2A, TTC7B, ZNF501, LPAR6, B2M, PPBP, RPS15A, CEP55, RPL9, GNG11, RPL21, RPS3A, H2AC11, ZNF14
Column: 13229_2019_285_MOESM1_ESM.docx-2-ensembl_gene_id; 13229_2019_285_MOESM1_ESM.docx-2-ensembl_gene_id_1
Caption: pairs was examined. As gene expression is at least partially heritable (mean h2 ~ 0.**1**)  Supplementary results tables and figures. (DOCX 1562 kb)

Genes (35): ZBTB41, H2AC11, PRORP, RPS15A, LPAR6, NUDCD1, ACAT1, GNG11, B2M, HSPA13, RPS3A, SRGN, RPL41, RPS18, EVI2A, DEPDC1B, RGS18, AOC1, CDK15, SAMD9, RPL9, PPBP, CEP55, H3C12, ANP32E, H4C9, RPL21, IDUA, RPL30, EEF1A1, TTC7B, ZNF501, ZNF14, S100A12, H2AC12
Column: 13229_2019_285_MOESM1_ESM.docx-2-hgnc_symbol
Caption: pairs was examined. As gene expression is at least partially heritable (mean h2 ~ 0.**1**)  Supplementary results tables and figures. (DOCX 1562 kb)

Genes (30): SNRPE, ZNF501, ACAT1, TMED2, BORA, GADD45GIP1, TTC7B, HSPA13, CDK15, STK11IP, METRN, LYSET, AMZ1, RTP4, C12orf75, TNFSF12, TRIM69, TMEM256, MUC20, C17orf67, ATP5F1C, MTHFD2, SELENOT, PABPC1L, AOC1, RUFY4, IDUA, DEPDC1B, TMEM237, ANP32E
Column: 13229_2019_285_MOESM1_ESM.docx-3-ensembl_gene_id
Caption: pairs was examined. As gene expression is at least partially heritable (mean h2 ~ 0.**1**)  Supplementary results tables and figures. (DOCX 1562 kb)

Genes (31): TMED2, TMEM256, SNRPE, ZNF501, SELENOT, TMEM237, RTP4, LYSET, TTC7B, ATP5F1C, TNFSF12, ACAT1, GADD45GIP1, C12orf75, IDUA, STK11IP, MUC20, PABPC1L, MTHFD2, DEPDC1B, AMZ1, METRN, C17orf67, HSPA13, CDK15, H4C9, AOC1, RUFY4, TRIM69, ANP32E, BORA
Column: 13229_2019_285_MOESM1_ESM.docx-3-hgnc_symbol
Caption: pairs was examined. As gene expression is at least partially heritable (mean h2 ~ 0.**1**)  Supplementary results tables and figures. (DOCX 1562 kb)

Genes (12): DEPDC1B, RPL30, EVI2A, CEP55, RPL41, RGS18, PPBP, RPS3A, ZNF501, B2M, LPAR6, RPL9
Column: 13229_2019_285_MOESM1_ESM.docx-4-ensembl_gene_id; 13229_2019_285_MOESM1_ESM.docx-4-Gene_name
Caption: pairs was examined. As gene expression is at least partially heritable (mean h2 ~ 0.**1**)  Supplementary results tables and figures. (DOCX 1562 kb)

Genes (20): ATP9A, CEP55, RPS3A, IDUA, H2AC11, CAPZA1, DAPP1, FCRL1, MOCS3, TAS2R60, RPS15A, ZNRF1, DNAJA1, ANXA1, EIF5A2, CSTPP1, MMP8, ALKBH6, SDHAF3, ZNF501
Column: 13229_2019_285_MOESM1_ESM.docx-10-gene
Caption: pairs was examined. As gene expression is at least partially heritable (mean h2 ~ 0.**1**)  Supplementary results tables and figures. (DOCX 1562 kb)

Genes (19): MOCS3, PARP6, ZNRF1, SPATA6, PFKP, ZNF501, MATCAP2, ITPRID2, SNRPE, RECQL5, AMPD3, DAPP1, ASF1A, DNAJA1, EIF5A2, TMED2, TAS2R60, NBN, FCRL1
Column: 13229_2019_285_MOESM1_ESM.docx-11-gene
Caption: pairs was examined. As gene expression is at least partially heritable (mean h2 ~ 0.**1**)  Supplementary results tables and figures. (DOCX 1562 kb)

Genes (11): EVI2A, RGS18, RPL30, RPL41, B2M, CEP55, PPBP, LPAR6, RPL9, DEPDC1B, RPS3A
Column: 13229_2019_285_MOESM1_ESM.docx-12-Unnamed_0; 13229_2019_Article_285.nxml--ensembl_gene_id
Caption: pairs was examined. As gene expression is at least partially heritable (mean h2 ~ 0.**1**)  Supplementary results tables and figures. (DOCX 1562 kb)

Genes (13): DEPDC1B, RPS3A, H4C9, LPAR6, RPL30, PPBP, RGS18, RPL41, EVI2A, B2M, H2AC12, CEP55, RPL9
Column: 13229_2019_285_MOESM1_ESM.docx-12-; 13229_2019_Article_285.nxml--hgnc_symbol
Caption: pairs was examined. As gene expression is at least partially heritable (mean h2 ~ 0.**1**)  Supplementary results tables and figures. (DOCX 1562 kb)

Paper: PMC6839145
